Paper: PMC10068459 (part 2 of 2)
Gene lists read by software from the paper's tables and supplementary files (Rummagene). Names were converted to human gene symbols, whatever the organism studied; row order is not kept.

Column: cd-22-0787_supplementary_tables_s1-s11_suppst1.xlsx-Table_S6-Unnamed_1
Genes (6): NRAS, BRAF, HRAS, RAC1, MYC, EGFR

Column: cd-22-0787_supplementary_tables_s1-s11_suppst1.xlsx-Table_S7-Unnamed_2
Genes (1554): SLC16A4, C5orf34, ERV3-1, PDGFB, LEFTY1, WDR3, KDM7A, NUDT1, PGLYRP3, MTX1, RBX1, THEM5, MOV10, TAF2, FCER1G, FERD3L, IGSF8, ZNF696, EDEM3, PRSS3, CDK18, FCRL6, TENT5C, SLC6A19, CLEC4M, E2F4, IGF2BP3, TMEM70, AQP1, NTMT2, WEE2, PLCXD3, ZNF92, ACD, RABIF, GPR141, LYPD8, CSF1, INTS1, NNT, IARS2, ADCY1, CFHR4, ZC2HC1A, C1orf74, EEPD1, FCRL1, COX19, MAPK15, LGR6, CFAP418, KCTD19, OR6F1, PMF1-BGLAP, ANKMY2, GHRHR, STRIP1, MT1HL1, ZFAND1, DYNC1LI2, NFASC, GML, GGPS1, VPS4A, USP42, GFOD2, C4BPB, RETN, THAP11, SLURP2, PCP4L1, CD48, CNTN2, IGSF3, EFNA4, L3MBTL2, C9, HSF4, TIMM17A, DNM3, GPIHBP1, XPR1, TNFSF14, GARIN4, CRNN, RANBP10, LCAT, SLC26A7, TRIP10, HOXA13, CCT3, TTYH3, ZDHHC11B, OR10J5, MAGI3, TSEN15, JTB, ADGRE1, CCT6A, CHRNB2, DECR1, ZNF648, FSAF1, MROH5, TNNT2, OR2T4, HOXA10, SNX8, FASTKD3, OVGP1, AKNAD1, RNF2, KCTD3, GORAB, HCN3, CFHR3, KLHL12, CACYBP, EEIG2, LY6D, CCDC181, PSRC1, TMED6, IRF5, S100A9, PDP2, HOXA1, C6, FCRL2, LY96, IFITM5, RASSF7, SEC16B, KCTD7, DENND1B, RD3, RAC1, OSGIN2, KCP, HRNR, PTN, DAP3, NGF, MUC2, OR6P1, CPA6, CFAP141, AGO2, CFHR5, NME7, EIF3H, EPS8L3, TCP11L1, SLC6A3, SAMD12, RIPOR1, MTBP, MGST3, TUBAL3, HMGCS1, RAP1A, GLUL, CYB5R1, ZNF358, IL6R, PKIA, LCE4A, SOX13, LGALS8, CARMIL2, C8orf89, ILF2, TOB2, CA13, RORC, KIRREL1, AKR1B15, PRSS58, LELP1, TUFT1, MDM4, TRPA1, PFDN2, TOR1AIP1, GON4L, CFAP45, GPR146, MGAM2, AIMP2, DPM3, BATF3, LYST, AMZ1, PCMTD1, TMEM139, ARPC5, C7, FCGR3B, CRYZL2P-SEC16B, ZNF716, EGLN1, OR10Z1, CEP170, CDC42BPA, EP300, SLC29A4, OR2T1, ARHGEF18, OR2L3, LY9, FLG2, RBIS, OR2M2, TOMM7, ZNRF2, NOD1, PGGHG, RANBP3L, CBX3, DDX20, HOXA4, INAVA, MTARC1, EPHB6, CBFB, C1orf162, PHKG1, ANXA2R, TP53INP1, MAB21L3, TAF3, NHLH1, SLC30A8, LAPTM4B, NME8, OR2T12, DENND3, CD53, BPGM, GCSAML, UBE2T, TBX19, RBAK-RBAKDN, ZBTB35, CDH16, QSOX1, MRPS30, RGL1, SNX31, PDGFA, PSKH1, COA6, TEX35, NIM1K, TGFBR3L, MBD3L2, DCST2, CTXN1, ACTB, OSBPL3, MTURN, ADAM15, DPEP2, NOL3, RBM12B, MYBPH, PARP10, ZNF695, SLC16A1, CIMAP1A, TAS2R38, RGS8, NET1, RNF216, TAS2R3, BET1L, MIXL1, FYB1, GDAP1, HSPA6, H3-3A, GPR25, GPSM2, IL10, TMEM178B, BLZF1, NECTIN4, PDPR, GSTM5, LCE1C, PREX2, KLHDC8A, CYTH3, MAP3K21, SNU13, FMC1, TRAPPC5, LAD1, CTTNBP2NL, ST7L, DNAH11, COPS5, ANKRD46, OR2T7, PHF14, CCL28, TSPAN2, RRAD, FMC1-LUC7L2, PSCA, CST2, MBD3L4, FAM20C, BGLAP, NEUROD6, MAD1L1, RABGEF1, HCN1, PKP3, POLR1F, CD101, ESRP2, AMIGO1, APOBEC4, DAGLB, KBTBD2, TRAF3IP3, MYOG, CAPN9, CNST, HOXA9, TSNARE1, SYT2, APOA2, TMEM9, KCNA10, SACK1F, IER5, TAS2R40, ARL8A, ADORA1, OR2M5, NRAS, GPR20, DHX9, ZFP41, MRPL24, FAM177B, INTS8, AP5Z1, DENND11, SNTB1, AKR1C8, CDH3, TDRKH, TOR1AIP2, NUP210L, C1orf116, EYA1, HRH1, TOR3A, MIA3, PAPPA2, CHN2, POM121L12, CFHR2, MRTFA, RHPN1, LCE6A, IDO2, ITIH2, LCE5A, FCAMR, LRRC36, STEAP1B, ZNF697, RPTN, HHAT, JPH1, COP1, CDH10, TTF2, GBA1, CCDC166, TYW1, IPO9, CRABP2, INSR, HIBADH, ATF3, ZNF670, SYCP1, CES4A, ASCL5, NIPSNAP2, MROH9, ACSM2B, F5, C8orf88, NFATC3, RNASEL, AVPR1B, RAB7B, ATP6V1G3, NECAB1, SLC7A13, PTGS2, CFHR1, ZBED6, ESRRG, OR2T33, AKT3, KLRG2, HMCN1, RPL7, SHISA4, ZNF669, NIPAL2, SREBF2, NUAK2, LCE1D, PGBD2, STK3, OR10T2, WNT2B, CSRP1, MTDH, GLMP, GNAI3, TARP, FMN2, ENPP2, CD1D, MMP16, S100A7, DNAJB7, LPGAT1, FOXK1, TIMM44, NDUFAF6, PCNX2, RPL3, OR2AJ1, FAM20B, ADCY8, CASQ1, OR2T29, DESI2, OR2T27, TATDN3, HSD11B1, CBX7, EGFR, ARFGEF1, SVOPL, COG8, ESRP1, CYB5R3, MROH6, REG4, TAF13, DARS2, BRAF, PHGDH, FBXL18, BTG2, CFAP276, ADGRB1, GDF6, MYOC, HNRNPU, KIAA0040, LYNX1, ZDHHC1, CCDC126, ZP4, FMO1, TAFA3, C1orf198, IVL, CHMP4C, HIPK1, RNPEP, LENEP, KIF26B, KCNN3, EPPK1, CHST12, OR14I1, PGLYRP4, GEM, FAM221A, FSCN1, CD244, PPFIA4, FCMR, OR10K2, HOXA2, MEX3A, ELMO3, AGR3, VANGL1, FABP9, AMPD2, B3GALNT2, DCAF4L2, ENTHD1, GSTM4, DDX59, PRR36, KRTCAP2, ITLN1, TNRC6B, SLC35B4, SDC2, HEY1, SBSPON, LBR, SLC6A17, CEP350, KPLCE, ASAP1, MBD3L2B, PLA2G15, OCM, F13B, S100A10, CRCP, TAS2R5, VPS13B, ANKRD16, COL14A1, FCGR2C, DPT, FMOD, FBXO43, OR6N1, PIGM, RGS22, TMEM270, BPNT1, PIK3C2B, PFKFB3, GRINA, TAX1BP1, NES, JAZF1, OR2T2, SMCP, IFITM1, YWHAZ, COLGALT2, TNPO3, PSKH2, LMNA, VCPIP1, COPA, LSM3, CHI3L2, PACC1, GARIN1A, TRIM45, ITLN2, VTCN1, MNDA, LYPLAL1, PFKFB2, C2CD4D, LANCL2, FCGR3A, C4BPA, CSMD3, PIGR, ATP2B4, OR14A16, MTARC2, FDPS, LCE1F, IL7, DCAF8, RAD51, OR2T10, RALYL, CFAP90, TAB1, CHI3L1, OR10J4, GCHFR, TMEM167B, RSBN1, NUTF2, ZFHX4, AXDND1, DAB2, TRPS1, PRSS37, CHRM3, PIP4P2, S100A8, PCP2, WWP1, MKRN1, PRSS1, COQ8A, SORT1, CHTOP, SLC6A18, KCNC4, ANGEL2, GSTM3, HDAC9, MRPS28, SWT1, MGAT3, OR1C1, CYB561D1, IFI16, PLXNA2, LCE3E, ADAR, ACTA1, ST18, ADCY2, KCNA3, PTDSS1, HDGF, PMVK, ANO9, ARHGAP30, DEDD, SMG7, PRKCQ, OTUD6B, CAMSAP2, TRMT1L, ETV1, INKA2, CCT5, CA7, ZFAND2A, TAS2R4, RNF19A, PHLDA3, PIP, NLRP6, PKLR, RPS19BP1, MAFA, UNCX, COL22A1, ZNF680, CD1C, GARS1, FCRL4, HRAS, CDK13, TMEM208, CSDC2, NHLH2, S100A11, PMS2, GGCT, BRAT1, KCND3, NID1, MAP2K7, CCNE2, UCN3, HERPUD2, CYP2W1, FAM163A, WARS2, HNF4G, MYO10, SPRR2E, ADSL, SERTAD4, NPHS2, CELF3, CENPL, FKBP14, HOXA3, LRIG2, COLEC10, EIF3B, MR1, PROK1, DEGS1, CNIH4, TTC33, CD34, SBDS, CTSE, TMEM248, CR1L, SAMD9, EFNA3, PKP1, LYNX1-SLURP2, MATN2, SNAPC2, ARC, FABP5, REN, RGS16, GARIN1B, C16orf86, TNFRSF11B, WNT16, GPR37L1, OR4F15, KLHL7, ELMO1, CHCHD2, LMOD1, TPD52, ISG20L2, SDHA, ASL, CASP2, SLC9A5, POLR3H, OR2B11, FBXL7, FAM220A, SIKE1, OR6K2, OR2G6, DEPTOR, PPP1R42, NSL1, ADSS2, CYB5B, CTCF, MTR, C3, IL6, SAXO5, HSD11B2, CIAO2B, PPP2R5A, PTPN22, SIGIRR, METTL18, GSTK1, CDC7, CNIH3, KIFAP3, THEM4, SLC25A17, CD84, CACNA1E, MSC, SACK1H, CAMK1G, ST13, GRM6, PABPC1, HIPK3, DUSP10, BCAS2, SPEF2, OR9A4, SPMIP4, B4GALT3, PARP12, HAO2, LFNG, DDX28, SPMIP3, ZNF622, SNRPE, TDRD5, CHADL, PDC, EXOC3L1, PRCC, MRPL13, PSMA5, GRAP2, NIBAN1, MAN1A2, OR10K1, PLEKHA8, ZNF138, FLVCR1, ELOC, PEX2, MEF2D, PAPOLB, GUSB, KDM5B, TRIL, B3GNT9, B4GALNT4, CCDC134, PAIP1, CSTF3, MRM2, AIDA, IL20, OR11L1, C1orf115, ADCYAP1R1, CRP, METTL2B, PEX19, DENND2D, HSD3B2, OR2T34, GSDME, CLCC1, CADM3, KCNK1, FGF10, EIF2AK1, ZNF281, DENND2C, PRRG4, CKS1B, LEFTY2, CPQ, HOXA6, NDUFB2, RBAK, DRAM2, OR2C3, ERO1B, OR14A2, MCEMP1, GNAT2, KCNK2, OR2L8, SHCBP1L, OR6N2, CD55, PDP1, ATP6V0D2, LHX9, MAFK, N4BP2L2, OR2L13, INMT, LCE2C, IL7R, HYCC1, AGR2, NIP7, SLC37A3, CCSAP, FBXO28, ZC3H7B, CR2, APOBEC3H, CAPZA1, KIF21B, OR4F6, ITPRID1, STXBP2, JRK, PTPN7, BLACAT1, RCOR3, SYPL2, SNX16, AHCTF1, SPATA45, LAMTOR2, AOAH, DISP1, ATP6V0D1, RETREG1, TBX15, ACSM5, OR2L5, CNGB3, C1orf21, ITGB8, GDAP2, PPP1R15B, IKBKE, CD1A, MIEF1, SLC26A9, GSDMC, MARCHF11, IFITM3, NBN, ERV3-1-ZNF117, TCAF2, ELK4, DENND4B, LAMC1, CAPN2, METTL13, KCNK9, CELSR2, ACSM2A, SMPD3, ZBTB10, ACBD3, BASP1, BCL2L15, CCN3, TCF24, NBPF6, KHDC4, GNPAT, SLC45A4, OR2M4, NFAT5, FBH1, MRPS33, CR1, ERICH5, GPATCH4, MYBPHL, CYP11B2, ZNF707, NENF, PRELP, PRDM14, HAX1, TRPV5, ABL2, NPY, TNRC18, RBM17, IRF2BP2, SIRT3, SLCO5A1, MRPS14, NCF2, CMBL, TMIGD3, STMN2, PSMG3, ARID4B, MICALL2, COG2, TMEM213, CCN4, RIIAD1, S100A12, SSBP1, SNX10, FHOD1, MGAM, PRDX6, CD209, AKR1C4, CTRL, CRHR2, GATA3, LY6L, KCNJ10, DESI1, CA1, RHOC, TERF2, ADORA3, PLA2G4A, AP4B1, CCZ1, SPRR2F, TMEM196, TPPP3, GPR137B, PTK2, OSR2, METTL27, ADAMTS4, HOXA5, MPZ, SYT14, UTP23, RP9, UTP25, MCHR1, PRPS1L1, DGKB, RANGAP1, ATP5PB, CD1E, NR5A2, ZBTB41, POLR2K, OR2T11, FAM89A, AIM2, KCNA2, MUC1, PSMD13, NPL, LACTB2, POP1, ANXA13, NDUFS2, FLNC, DTL, FLAD1, NCOA2, CRPPA, CPED1, RAPGEF5, SPAG17, RAB19, CD46, KCNB2, MPPED1, CAMSAP3, TPST1, STK31, ZNF704, LRIF1, ZNF672, GNG4, KCNJ9, KISS1, SNX27, ARHGEF2, HENMT1, AHR, DNAJC17, CD5L, KIAA1614, TSNAXIP1, LHX4, CLEC4G, SLC12A7, VKORC1L1, IL2RA, PRKAA1, PRSS2, ATP1A1, SULF1, DYRK3, CHRAC1, PRRC2C, NTPCR, RICTOR, ZC3HAV1, CA2, SPAG1, VIRMA, TK2, CD1B, S100A7A, ZNF107, ZFP90, FCRL5, DPEP3, DISC1, CMTM1, CRB1, CHIA, ZNF273, LUC7L2, IL24, DENND2A, ZNF692, OR2T35, STXBP3, LUZP2, NUP133, FKBP9, XCL2, TAS2R39, RGSL1, GNA12, F11R, TNR, ETV3, UBN2, UQCRB, RBBP5, KEL, PSPH, PDE1C, COX20, CCDC73, N4BP2L1, MAPKAPK2, TRAF5, DCLRE1B, PSEN2, ATXN7L2, EXT1, KIN, AMPD1, IL15RA, RSPH10B, LY6H, SLC12A4, OR6V1, DPY19L4, BRCA2, HLA-DRB1, AVL9, FCRL3, SPRR1B, LAMTOR5, FBXL8, ATP8B2, MUC15, OR9A2, CD2, CIMAP3, SERHL2, TEDDM1, TMCC2, OR6Y1, PARP1, CD58, CDH17, PMF1, TRA2A, CHRM2, DRC8, GSTM2, SLC7A6OS, LINGO4, SPRR2D, CGN, SGSM3, CARD11, KIAA1549, PPP1R17, LCE1A, UBL4B, NRBP2, AMPH, SYNGR1, PTPRC, CLEC2L, LCE2B, EDARADD, GPR108, IQCE, IGSF9, LRRC56, APCS, ASPM, MACC1, STAU2, EPRS1, OR2M7, SYT6, NAV1, CASQ2, POLDIP3, XKR9, MATCAP2, ODR4, COX6C, SPRR3, C15orf62, OR2M3, IFT56, CSPP1, CDCA7L, NT5C3A, GALNT2, ACBD6, ABCB5, OR2G2, GSTM1, XPNPEP3, BRINP2, TSHB, ACTN2, NLRP3, NVL, IQGAP3, ADIPOR1, FCER1A, CALB1, FCGR2A, VAV1, RIDA, IMPA1, AKR1B10, MEI1, OR2T3, MATCAP1, PI15, ELF3, DNAH14, PRR9, FSBP, LIN9, ABCB10, AQP10, CLK2, OR2L2, NUCKS1, BMPER, RMDN1, OSMR, MALSU1, IGFN1, RHEX, GPR61, ANKH, KIF14, PEA15, CIBAR1, OPN1SW, PRRX1, SARS1, HHIPL2, TRIQK, MROH2B, PRLR, LSM5, XAB2, MRPL9, CACNA1I, WDR77, ATP6V1F, DPY19L1, RNH1, MRPS17, ENAH, ANO3, CYP11B1, RALGPS2, RPL30, SH2D3A, PROX1, MED30, ATP6V0A4, ZNF117, LRRC8E, MTERF3, OR14K1, CYCS, OR2W3, SLC41A1, ZNF706, BBS9, CFAP126, PHF5A, PBXIP1, HLX, LRRC71, LRRC72, E2F5, SCGB1C1, KCNH1, HEPACAM2, RAD54B, PMP2, CRISPLD1, CKLF, GPER1, ST3GAL1, LRATD2, CHLSN, AGRP, TMEM184A, TMEM64, ASH1L, CNBD1, PTGER4, ITPKB, XRCC6, MPLKIP, NPVF, PEX11G, KPRP, PEAR1, NTRK1, PGBD5, FMO3, RPL37, TNNI1, TPR, ATPSCKMT, TCHH, INSRR, TCHHL1, MAP10, NUPR2, PDF, GATAD2B, DUS2, DSCC1, MYOCOS, ETNK2, ARHGEF11, MTRR, PLEKHG4, CLEC5A, ACKR1, CAPN8, TBXAS1, CREB3L2, PLEC, ANKRD45, CSDE1, NBPF4, AGT, TRAPPC9, SPMIP1, TRIM33, ELFN1, ANKRD61, NAE1, NFE2L3, OR6K3, PDILT, ACO2, LRRN2, BCAN, TMEM183A, FASLG, RAD21, CMTM4, GPR52, TMEM267, PHTF1, PRG4, NAXE, SLC7A6, CYRIB, LRRC69, FABP4, C1orf53, OR13G1, GOLT1A, TRAM1, ADAP1, LTAP1, MCOLN1, MEOX2, TERF1, ZC3H11A, ENKD1, TRIM24, SLC60A1, PMM1, CRTC2, EPHX1, FCGR2B, TEF, MMD2, LCE2D, NEK2, RDH10, SFMBT2, WIPI2, DPEP2NB, LAX1, FABP12, INTS7, FNDC7, LCE2A, SLC30A1, ZNF713, LPCAT1, AGK, HSD3B1, AGMO, ATF4, COXFA4, MYC, PSMB10, PET100, IRF6, LMNTD2, AARD, TMEM81, OAZ3, PPOX, PARD6A, KLHL20, PAG1, OLFML3, OR2T5, ITIH5, SLC45A3, ETV3L, QSER1, PAQR6, GLI4, HEATR1, HNRNPA2B1, KLHDC9, RMDN3, HAPLN2, SOAT1, OR14C36, CRCT1, CES2, PPP1R12B, RAB29, PHAF1, LIN7C, LY6K, LCE1B, LAMB3, EDC4, OR2T6, CEPT1, SPRR4, HIPK2, C1orf105, LEMD1, DUSP23, GET4, PRPF38B, INTS3, CPNE3, ADCK2, GRIFIN, ARV1, LY6E, DEPDC7, ZC3HAV1L, PLEKHF2, OR6K6, ATP1A2, NKD2, NMNAT2, HOXA11, MAL2, PTGFRN, CATSPERE, NUP42, DNAAF5, LRGUK, OR10J1, ENTREP3, SLC10A5, LAMC2, RUNX1T1, FMO2, MBD3L3, EVX1, ASTN1, SPRR1A, PLEKHA6, OR2G3, GPATCH2, MBD3L5, TRADD, DCST1, PIGC, FIRRM, SAMD9L, SPRR2B, UBE2W, OR10X1, ZNF557, GDI2, PRKAR1B, MSTO1, CREB5, IVNS1ABP, LCE3D, ARL4A, NIT1, RBM15, CARD6, XCL1, IL19, MARK1, NQO1, NOB1, C8orf76, HOXA7, CES3, FLG, TOP1MT, SPRR2A, OR2T8, RIPK2, CPVL, KCNS2, PTDSS2, NR1I3, TRPV6, RUMY1, CKLF-CMTM1, ELAPOR1, SLC22A15, IFITM2, ANLN, HMGCS2, ALKAL1, DSTYK, NEK7, CENPF, NPR1, OR2AK2, TERB1, ANGPTL1, EIF2D, RIC8A, PRR15, LCE1E, ALX3, TMEM67, NRN1L, FCER2, CENPT, RASAL2, POU6F2, G0S2, CCDC185, PM20D1, SPRR2G, FMO4, AKR1B1, AHCYL1, CACNA1S, CCDC136, CMTM2, RSPH10B2, VPS50, VOPP1, ATP1A4, MINDY4, AKR1D1, EPDR1, WDR47, SOFU1, CREB3L4, BZW2, POU5F1B, OR10R2, OPTC, NCSTN, EXOC8, CMTM3, STX6, LCE3A, CHIT1, BROX, GPNMB, PNPLA6, PRMT7, SPATC1, TSPYL5, CA3, EVI5L, CALU, EFNA1, C8orf34, ATP5F1C, LRRCC1, PPM1J, DGKI

Column: cd-22-0787_supplementary_tables_s1-s11_suppst1.xlsx-Table_S10-Unnamed_11
Genes (56): OR2A7, CRELD2, IL17REL, TPTE, ADORA2A, ZNF624, GNAT3, CCDC144A, GUCD1, ZBED4, ARHGEF5, POTEG, CD36, LRRC75B, OR2A42, PIM3, CTAGE4, DDX17, APOL3, ZMAT5, LRCH1, NF2, MAP2K3, TTLL8, DMC1, NOBOX, ALG12, LRRC63, ZNF611, UPB1, KCNJ18, CABP7, MLC1, SNRPD3, TMEM184B, KANSL1, KCNJ12, GNAI1, ATXN10, OR2A1, ASCC2, FBLN1, RUBCNL, SPECC1L, GGT1, DUSP22, KCNJ4, UQCR10, TPTEP2-CSNK1E, LCP1, ARHGEF35, KDELR3, CTAGE8, IRF4, TCF20, CSNK1E

Column: cd-22-0787_supplementary_tables_s1-s11_suppst1.xlsx-Table_S10-Unnamed_18
Genes (15): MUC4, NPIPA1, GOLGA6L9, APOD, TPTE, OTOA, RPS17, PDXDC1, MUC20, METTL9, CROCC, IGSF6, IRF4, CPEB1, DUSP22

Column: cd-22-0787_supplementary_tables_s1-s11_suppst1.xlsx-Table_S11-Unnamed_11
Genes (128): MAGEE1, GDPD2, AR, TMEM43, TAF1, BRWD3, XPC, SNX12, TPTE, RBBP4, P2RY4, ASB12, RAB41, CHCHD4, ITM2A, DACH2, ATP7A, CHM, NLGN3, CXorf49, CITED1, FAM236B, CDX4, ZNF711, PABPC1L2A, HDX, ZBTB8A, RLIM, LAS1L, LPAR4, ARR3, TAF9B, KIF4A, DLG3, NHSL2, PDXDC1, CXorf65, P2RY10, SH3BGRL, PGK1, NAP1L3, PGAM4, ZC3H12B, SYNC, DHX38, NALF2, TBX22, FAM236C, ZC4H2, IL2RG, ZDHHC15, NEXMIF, MED12, GJB1, TSLIG1, YIPF6, OGT, CXorf49B, CHIC1, ITGB1BP2, PABPC1L2B, PCDH11X, VSIG4, PIN4, POU3F4, ZCCHC13, OTUD6A, SLC7A3, POF1B, CROCC, KLHL4, FAM133A, TGFBR3, FAM236D, PMFBP1, GCNA, B3GAT2, RPA4, HDAC8, AMER1, DGAT2L6, CDC7, SLC16A2, FAM236A, ABCB7, PDZD11, FGF16, NAP1L2, TENT5D, TGIF2LX, PHKA1, ATRX, RPS6KA6, NONO, CXCR3, RTL3, SATL1, EDA2R, UPRT, AWAT1, NPIPA1, HMGN5, CYLC1, IGBP1, GPR174, EDA, COX7B, CPXCR1, STARD8, AWAT2, APOOL, HEPH, RPS4X, DIAPH2, MAGEE2, PJA1, RTL5, TEX11, PBDC1, CYSLTR1, ZMYM3, MSN, FOXO4, OPHN1, MAGT1, EFNB1, ERCC6L, PABPC5

Column: cd-22-0787_supplementary_tables_s1-s11_suppst1.xlsx-Table_S11-Unnamed_25
Genes (253): PPM1J, AKNAD1, ATP6V0D1, PDPR, KCND3, PRPF38B, NAE1, IL34, NBPF6, PDP2, SNTB2, CMTM2, STXBP3, TSPAN2, CYB5B, WDR3, PROK1, SORT1, KCNC4, CES2, RANBP10, ZNF697, PHTF1, CDH16, ALX3, CLEC18A, GPR61, HMGCS2, NPIPB15, PTPN22, NOTCH2, CENPT, DPEP2NB, CASQ2, SEC22B, CLEC18B, TTF2, SYPL2, HIPK1, VTCN1, DPEP3, KCTD19, PHAF1, TPPP3, WWP2, NRN1L, ELMO3, CDH11, SLC16A1, AHCYL1, LCAT, EXOSC6, NGF, LRRC36, ACD, REG4, RBM15, GNAI3, VPS4A, HSD3B1, CTTNBP2NL, EEIG2, HYDIN, MYBPHL, NRAS, CHIA, SIKE1, DDX19B, MAB21L3, SMPD3, DDX28, CMTM1, PDF, DENND2C, NBPF26, CD58, CKLF-CMTM1, ST3GAL2, DDX20, ATP5PB, GPSM2, FCSK, CAPZA1, ZFP90, NTNG1, INKA2, RUMY2, COG8, VAC14, RIPOR1, ATXN7L2, AMY1A, GSTM2, CLCC1, CSDE1, FNDC7, CIAO2B, CD101, WDR47, NIP7, MATCAP1, RHOC, GDAP2, CTCF, DCLRE1B, TK2, E2F4, AMIGO1, RAP1A, TERF2, PRMT6, RRAD, AMY1B, TERB1, DPEP2, PSMA5, SLC9A5, B3GNT9, NBPF8, TSNAXIP1, AMPD2, CES4A, NQO1, GSTM5, CSF1, MAGI3, PRMT7, AARS1, TRIM45, CEPT1, ZDHHC1, CMTM4, TBX15, VANGL1, CTRL, EXOC3L1, GNAT2, PARD6A, SLC25A24, BCAS2, TMEM167B, HSD3B2, AGRP, AP4B1, ATP1A1, CIMAP3, LAMTOR5, GSTM3, IGSF3, EPS8L3, CYB561D1, OVGP1, THAP11, CHI3L2, NUTF2, CA7, PSKH1, DDX19A, SF3B3, CLEC18C, SLC6A17, WDR77, CKLF, KCNA10, PSMB10, PLA2G15, GSTM4, TMED6, TMIGD3, C16orf86, ZNF80, ELAPOR1, STRIP1, RSBN1, SLC16A4, TSHB, FHOD1, CD53, FBXL8, PSRC1, PTGFRN, HSD11B2, PLEKHG4, TAF13, NOB1, ADAM30, NFAT5, DUS2, COG4, TPTE, NHLH2, TAFA3, SRGAP2C, NOL3, SLC2A14, DENND2D, SLC2A3, CMTM3, TRIM33, NBPF4, HENMT1, MTSS2, WARS2, BCL2L15, TENT5C, CARMIL2, SLC12A4, DUSP22, GSTM1, SLC22A15, LRIG2, SARS1, WNT2B, CD2, UBL4B, ENKD1, MOV10, MAN1A2, DRAM2, CELSR2, THSD7A, KCNA3, TRADD, NOTCH2NLR, EDC4, SPAG17, OLFML3, NFATC3, HAO2, ADORA3, CFAP276, LRIF1, SYT6, AMY2A, SLC7A6, GFOD2, AMPD1, CBFB, ESRP2, VAV3, AMY1C, TMEM208, PHGDH, SLC7A6OS, SYCP1, C1orf162, CES3, ST7L, KCNA2, DYNC1LI2, PPIAL4A, GOLGA6L6, HSF4

Column: cd-22-0787_supplementary_tables_s1-s11_suppst1.xlsx-Table_S11-Unnamed_32
Genes (37): ZNF235, ATP1A1, ZNF233, ZNF112, ZNF155, CCDC198, ZNF234, CASQ2, H3-7, NSF, PAK4, NAA30, ZNF226, ZNF221, ZNF284, ZNF222, ZNF230, ZNF225, RUMY3, ZNF285, ZNF229, CEACAM20, ZNF404, SLC22A15, ZNF283, ACP7, LRRC37A, SLC35F4, MAB21L3, DUSP22, NHLH2, ZNF224, ZNF223, ZNF180, ZNF45, ZNF227, LRRC37A2

Column: cd-22-0787_supplementary_tables_s1-s11_suppst1.xlsx-Table_S11-Unnamed_39
Genes (127): BBS9, CCZ1B, IQCE, FERD3L, KDELR2, GNA12, CRPPA, FOXK1, RAC1, LFNG, SLC25A5, CDCA7L, RADIL, AP5Z1, MAD1L1, TRIP13, ZNF316, TWIST1, FAM20C, TLE7, RPA3, UNCX, MAP2K3, MIOS, GLCCI1, INTS15, ANKMY2, LSM5, TMEM184A, ACTB, CYP2W1, ZNF23, BRD9, CEP72, ZDHHC4, C1GALT1, RSPH10B2, TERT, BRAT1, SDHA, INTS1, PRKAR1B, PAPOLB, EIF1, RBAK-RBAKDN, NATD1, TNRC18, CHLSN, COX19, ZEB2, DHRS7B, DNAH11, BZW2, FKBP9, MBNL3, AVL9, CCZ1, ZNF12, COL28A1, AIMP2, SOSTDC1, LPCAT1, RSPH10B, PMS2, FBXL18, KMT2C, DEK, RP9, MAFK, FSCN1, TSPAN13, WIPI2, RBAK, ZDHHC11, ZNF853, ELFN1, SCIN, RAP2C, CYTH3, ACTG1, SLC6A18, CARD11, EIF2AK1, SUN1, MEOX2, SLC12A7, USP42, GRIFIN, RNF216, TPPP, SLC6A3, UMAD1, ICA1, NXPH1, ZDHHC11B, ANKRD61, EIF3B, TTYH3, SLC6A19, CHST12, ARL4A, LRRC72, CLPTM1L, GALNT11, SNX8, DAGLB, MMD2, PSMG3, OCM, SLC29A4, ADAP1, DNAAF5, FAM220A, GPR146, GPER1, NKD2, NUDT1, GET4, AMZ1, ZFAND2A, CALB2, MICALL2, KBTBD2, SDK1, NT5C3A, GRID2IP, TMEM11
